Paper: PMC8492059
Source: Rummagene, which extracts columns of genes from supplementary tables. Genes are given as human symbols even where the study used another organism, and not in the table's order.

Column: elife-67615-supp1.docx-0-Affected_gene_s
Caption: of matched distribution for SNPs and short indels; see Materials and methods; Figure 3B; **Supplementary file 1**  Highly differentiated SV loci across ancestry components.The top three SVs per ancestry component are reported. The IGH insertion and deletion are highlighted in bold text
Genes (9): CLEC16A CLVS1 KDM2A LRP1B OR10G3 PCNT PLXDC2 PSMC3IP TMEM131

Column: elife-67615-supp3.docx-0-Affected_gene_s
Caption: allele frequencies (AF < 0.01) within African populations of 1KGP (Figure 4—figure supplement 2; **Supplementary file 3**)  Highly differentiated SVs in LD (r2 >0.5) with putative archaic introgressed haplotypes called by Sprime.The IGH insertion and deletion are highlighted in bold text
Genes (7): FBXO38 KDM2A RMP64 SPIRE2 TCF12 TCF25 TLR1
